Paper: PMC11868092 (part 3 of 3)
Gene lists read by software from the paper's tables and supplementary files (Rummagene). Names were converted to human gene symbols, whatever the organism studied; row order is not kept.

Column: DataSheet2.xlsx-Module_9-gene_short_name
Genes (354): COX4I1, ZNF581, FBP1, PTPN3, KCNQ2, IGFBP4, FAM241B, ANAPC16, MPIG6B, FGFR1, RAB36, NOL7, TNFAIP8, TMEM243, LY86, ISG20, ARMCX1, FBL, SERP2, RSL1D1, NKX3-1, EIF3M, TCEAL9, DDT, TSPAN6, NLRP6, SESTD1, ZNF57, ZNF358, UGP2, MPP1, NRN1, PHEX, SFRP5, EIF3H, FAM229B, TRAPPC2B, TMIGD2, ADTRP, KSR2, PET117, DNAJC19, ATP6V0E2, BTF3, CCDC106, SVIP, PPP1R3F, PKIA, LETMD1, CA11, SLC27A5, HSD17B11, OGN, TMEM176A, TFAM, AK6, CYB5A, POU2AF1, NAV3, SLC35D2, MCUB, EEF1B2, MCRIP2, GYPC, MFNG, DNAJC30, ZNF112, PRDX6, RETN, CDK14, AKAP3, GEM, TZMP1, CTLA4, TMEM204, CELA1, HAUS4, CLNS1A, FOLR2, TPO, NOP53, UXT, RPRM, DAP3, UBALD2, ANTXR2, NOSIP, CNBP, TCEAL4, MET, MYL5, ANAPC13, TCEAL3, DNASE1L3, PSMG4, SYCE1, CHURC1, GALNT13, GNG10, SCCPDH, N4BP3, TAF9, PACSIN1, GP5, ARL2, CD9, SNRPE, C1QBP, S100B, SLC25A6, ZNF22, HSD17B8, UBA52, GNB4, ZNF704, LXN, SCOC, ALKBH7, IL10, TIMD4, DNPH1, SRD5A1, ASB9, SMIM43, HMOX1, PADI4, ACYP2, TACO1, CPA5, WNT3, PLEKHB1, HYKK, AFF3, NSA2, EIF2A, YAE1, GBP7, RACK1, NDFIP2, RALA, LENG1, ZNHIT2, NPM1, HSPB1, IMP3, LDHB, NOA1, FOXJ1, DPH5, FGFBP3, NACA, DDX28, CNIH1, NT5E, GDF10, IGFBP6, MMP28, CFP, EIF3L, AK5, TSR2, ZNF138, ISCA2, NT5C3B, HAX1, GIMAP2, LY96, CD48, RGS10, CRYBB2, NUDCD1, TOX2, COX11, CITED4, CARS1, DSCAML1, GDF7, MAGEF1, EEF1G, MT3, LGALS9C, VEGFB, PPA1, GCSAM, TPT1, PIGP, NOG, SGCA, GPX4, CENPV, DMRTA1, CMTM7, NIFK, PODXL2, A1BG, SELENOM, ETFRF1, EID2, TMEM164, PSMB5, JAGN1, S1PR4, MTMR11, NUAK2, EEF1A1, EIF1AY, POLR1E, MS4A6A, PEBP1, GIMAP7, BZW2, EIF2D, SERP1, ECRG4, ALDOC, LAYN, ZNF226, FCGRT, LIPT2, AIF1, NCF2, SPINK2, TOMM7, NDUFC1, PSD, PFDN5, RAI2, ZNF32, GIMAP1, DBP, EIF3E, TMOD1, NDN, SMIM10L1, TOMM20, ESD, TIMM9, CD200, CLDN7, CHMP3, BNIP3, GNA12, SNRPN, TCEA3, CREB5, SH3YL1, F5, TATDN1, SLC35F2, CDH1, EEF2, MYC, ZBED11, UQCRB, APEX1, CCNG1, ZFAND1, OXA1L, SMIM26, ALCAM, CCM2, EIF3F, ZAN, YDJC, SMDT1, CA6, LYRM4, NME4, PRDM8, EIF3D, EIF4EBP3, EIF2S3, GLIPR1L2, HEBP2, KCNK1, TCEAL8, HINT1, PCSK1N, SUCLG2, MAP7, TAGLN3, COMMD6, ZNF584, RAB13, NBDY, BEX3, CCT8, CNN3, RHNO1, VPS51, EEF1D, GCHFR, STN1, HEBP1, PQBP1, TCEAL2, GSTM3, ANP32B, LGALS9B, STAC3, AIG1, ACSM3, NR2C2AP, ATP6V1G1, IMPDH2, SLC22A16, GNPDA1, CPNE2, CLEC11A, RRAGD, CAPG, COX7C, SUSD3, SHANK1, MAL, ST13, CLDN1, LGALS3BP, FAHD1, KCNMB4, FANCF, CMPK1, FAM162A, FHIT, LSM5, SPMIP8, TMEM223, HNRNPA1, SMIM20, AHCY, NAB1, FBLN5, EVI2B, CBR3, ID3, MYB, ATF7IP2, NBEAL1, CD27, LRRC75A, CAV1, SERPINF1, REG4, PRKAR1B, ADIRF, CXCR6, PMCH, LDOC1, FAU, LHFPL4, FXYD2, MOB3B, PGM2L1, MAD2L1

Column: DataSheet2.xlsx-Module_10-gene_short_name
Genes (233): DVL1, RELL1, DKC1, RIC8A, DDX50, DCTN4, UPK3BL1, MAN2A2, ZSWIM6, PIDD1, SIN3B, UIMC1, FGD3, AGAP4, TSPAN5, RETREG3, FAM120AOS, COPS7B, MED30, ABCE1, RAE1, RNF144A, SGK1, HSH2D, BTAF1, TEPSIN, FER, IGIP, UBE2Q2, ELAPOR1, DUSP8, PCSK5, THEMIS, PSD4, SNRPA1, KATNBL1, OFD1, PLCG1, PITRM1, DDIT3, CRYBG3, PMS2, UBA7, GAA, SLC4A2, KPNA3, ADA2, EIF1B, STXBP5, ZRSR2, SUN1, MAP3K3, POU2F2, NFRKB, HDAC10, OTUD3, E2F1, NOP14, MTF1, THAP5, TRIM44, PYCR2, APOL1, RMDN3, SUPT7L, DCTN5, SPNS1, DDX55, PIP4K2B, MORC3, SOCS4, RNF138, KANSL1L, MED27, DDX52, IL11RA, NPDC1, RAB30, OSBPL5, ZNF512, ATXN1L, ASCC3, ARMC8, PTCH1, LTBP3, NOC2L, FBXL5, TAF1, HARS1, ZXDC, TNNT3, FRAT1, TAF7, SPSB3, RANBP9, CRLF3, AAMP, GALNT12, TMEM33, KLF5, MAP7D1, UBXN11, L3HYPDH, DPP4, PRCC, UNC119, ZNF160, ABHD3, PHF21A, LMLN, EIF3J, BEX5, ZNF106, TFE3, GALT, NUP50, AKAP8, CRY2, DTX3, RNF103, RYK, FAM78A, ADNP, CDC73, OXT, LSM6, GALNT11, PARP10, EPRS1, IARS1, MAP3K2, FAM199X, STXBP3, CNDP2, KDM4B, CNOT8, OTUD5, ZNF439, SLC71A1, SEC31A, UBA2, ZFP90, PACS1, ABTB1, SUPT20H, PYROXD2, CRYZL1, RHOT2, IL6R, QTRT1, TNKS, RNF216, MACO1, GTF2A1, OSER1, LEMD2, ATG16L1, MTMR10, RIT1, MDN1, HDAC2, SIAH1, OPA3, ERC1, DNAJA2, MTAP, INO80, TOP2B, SMARCA5, BRF1, NCF1, ZNF514, MAPK8, BIRC3, TASOR, IFI44, TUBGCP2, IRF9, TRMT1, SHC1, ORMDL3, SEC24B, NRCAM, PTPN23, LAX1, ARL5B, B3GNT7, MLEC, POLR2C, POLK, IKZF5, NKIRAS2, SLC10A3, SMIM15, RDH14, ZNF675, ZKSCAN1, PDS5A, CGGBP1, RUFY2, ZPR1, PARP6, ZNF26, DEF6, SAP25, SYNJ2BP, NAPG, PRDM10, LRCH3, ZNF266, ZNF738, PCED1B, STAT1, YTHDF3, KDM2B, CIAO3, AP2A2, KIF21B, TMEM138, EPC2, TMEM86B, ZNF318, NBPF10, ZNF316, VAPB, ATG4D, MTA2, U2AF1L4, BANK1, KLHL15, CHKB, CLINT1, PIKFYVE

Column: DataSheet2.xlsx-Module_11-gene_short_name
Genes (206): PIK3R4, GRPEL2, ZHX1, RP2, BTN2A1, LAP3, SLC30A7, ATF7, RNF130, CSNK1G1, DENND1C, PXK, MORC4, NCOA2, SPI1, KIAA0319L, BAZ1A, VCPKMT, FCHSD2, MRI1, METTL22, LRRC59, ZNF736, BLK, GBP3, PER1, CPM, MEF2B, ABHD13, PRDM15, ATP6V1B2, AGO2, KLHDC2, TATDN2, PRDM4, CCAR2, RRM1, DNAJB12, SLC25A29, RDH16, MTX3, PIK3C2B, RAD17, TMEM41B, RBM18, RASGRP2, NAA15, MAP2K1, GRSF1, NUP160, SF3A3, CTSO, PIK3C2A, MORF4L1, TMEM39A, PRPF38A, MTMR14, EXOSC6, SYNGR2, CBX3, ANKRD28, SLC12A6, STAG3, KAT2A, BCL2L11, WDR6, SELENOO, TMEM192, TRNAU1AP, STK11, ZDBF2, ZMYND19, FASTKD5, TNFRSF1A, SLC5A6, MXD1, ABHD18, PIP4P1, PIGA, NFE2L2, PTPRA, TIA1, GSAP, GALR2, RPP30, ZNF548, MDC1, LRCH4, CABIN1, ELP3, P2RY10, TEDC1, NAA25, NOD1, DCTN6, CRTAP, MRTFA, SLC10A7, GTF2B, AP3M1, UBAP2L, SRPRA, ZNF280D, SELENOI, POLRMT, APBA3, ANKRD10, EME2, RUFY1, SDE2, FOXK2, FEM1C, ADGRE2, OCIAD1, CDAN1, ASAP1, BIRC2, TLCD5, LGALS8, ICOS, PHF8, NUS1, TMEM87B, CCDC88A, TP53BP1, ERGIC1, ZNG1A, RCOR3, CEBPZ, ASB8, CASC3, MAST3, SDCBP, SERPINB8, SLC35A2, XRRA1, MTO1, FCN1, HMCES, STK17B, JMJD8, SAMD1, DUSP3, DDX54, MAT2B, USP38, SACM1L, VAC14, CAB39, ANK1, NLN, ELF1, EIF4A2, NXPE3, IP6K2, GOLPH3, OTUD6B, KCTD9, PSPC1, LRRC37B, JMY, ATG9A, LEMD3, MLF2, GLCCI1, INTS6L, SMIM3, NRF1, CEP250, MARCHF5, RRP8, PPP1R3B, MALT1, PI4KB, SCO1, DMXL2, ZNF589, TBP, MED4, ZCCHC7, SEC14L1, IRF8, HSD17B4, CDC42SE2, PCYOX1L, OSTM1, CCPG1, KLHL20, GNL2, PPIL3, BAHD1, FCRL3, PPM1B, NISCH, CD6, MAP2K6, ZDHHC17, DTX3L, PPP1R9B, ZNF8, GFOD1, ACAD10, GATC, GSPT1, VAV3, P4HA1

Column: DataSheet2.xlsx-Module_12-gene_short_name
Genes (133): TNFRSF10B, MCM6, ALG13, MAPK14, PHTF2, LAMP2, ZNF224, TRAM1, AUP1, ZNF821, FBXL3, SPPL2B, PFKFB3, FAM76A, ZNF778, LETM1, TMBIM1, LMO4, SLC35H1, NARS1, RARG, MTHFR, WDR11, DHRS1, RNF10, PIK3AP1, PRKCSH, TTC9, RAP2C, DUS1L, GTPBP1, SETD7, PREP, UBFD1, GPM6A, TGIF1, KIF3B, MOV10, SNX1, INTS1, MLH1, PTCH2, RAD23A, BCR, LSM8, DENND3, NT5C2, ZNF44, WASHC4, CFAP20, SMAD3, HERC2, MED24, ZMYM4, RMND5A, SNPH, ZNF814, HIVEP2, CEP43, IRAK4, PCNX3, ELOVL1, RELT, PRKACB, GALNT4, RCC2, PPIF, VCPIP1, CDKN2AIP, RBM22, VPS4A, CSAD, MFN2, OSBPL3, RNF168, BAG5, ZNF606, RAD52, DOP1A, FYRD1, FAM8A1, SMNDC1, ADAT1, DNM1L, HNRNPM, NSRP1, MAP3K1, SYTL1, MAPKBP1, TCP1, OAT, REST, ZBTB10, ECHDC2, DDX39A, ZFYVE27, PCOLCE, SCRN2, PDLIM7, SLC30A9, IFNGR1, DOK1, EMC10, GTF3C5, HLA-DOA, OTUB1, AUH, SETBP1, CDC50A, ADK, PLCXD2, VAMP1, DXO, SLC15A4, H4C6, HACD2, AFTPH, LCN12, TOP3A, SARNP, THAP2, OSGEP, C2CD2, GBA2, DPP8, UBE2K, CNOT1, TAF11, PDCD1, NF1, ELP1, RAB3IP, CLIP4

Column: DataSheet2.xlsx-Module_13-gene_short_name
Genes (116): APLP2, TXNDC15, DNAJC10, WBP11, N4BP2L1, AGPAT4, MICAL2, DCUN1D1, NRBF2, EXOC4, HIP1R, USP39, SFSWAP, KARS1, NDUFS1, FCSK, NELFB, ADARB1, WDR20, MIA2, LMF2, ARF3, FNDC3B, E2F3, TOR1AIP2, SNX14, MYBBP1A, TRIM59, EIF4A3, TRIM21, NGRN, LYPLA2, RMP64, CDK5RAP3, RELB, GTF2H2, MAP3K11, GXYLT1, HACL1, PRR5L, CERCAM, USF2, UPF1, LRRC45, PRMT7, METTL25B, WDR55, UBE2J2, OSBPL11, DYNLL2, PATL1, RNF220, HM13, TFEB, VCP, RND1, KLHDC4, THUMPD1, LAIR1, USP42, SMARCD1, PLXDC1, TFCP2, TFDP2, TSC2, CC2D1A, CDK11B, DERL1, NR2C2, ANAPC1, SAR1B, TBC1D17, IFI44L, TENT5A, ABCA7, POFUT2, SIDT1, NONO, ATG4B, DHX57, PILRB, TTLL3, CCDC107, STK39, GPD1L, IL27RA, SMURF2, ENTPD1, CD46, HPS3, LPAR2, LZTR1, FBXO11, SP2, SNTB2, BNIP3L, PREPL, RP9, NOP2, NSMF, ARFGEF2, LRIG1, TRIO, DGKH, GSR, POFUT4, PNPT1, FCHSD1, CCT2, RIN3, MAP3K14, CACNB1, CUL9, PLA2G6, RPRD2, INO80E

Column: DataSheet2.xlsx-Module_14-gene_short_name
Genes (110): CLIP1, SPART, CBFA2T2, MON1B, SAFB, RALGAPB, KIDINS220, VAV1, TFRC, SMYD3, POLG, EHMT2, ACAT1, WDR33, CD226, FAN1, TOPBP1, TES, SCAPER, HIRA, KCNC4, CAT, SLMAP, FAM204A, YY1, OGFRL1, ASMTL, GPATCH8, CDC42EP3, CDC37, MIS18BP1, PSMD6, DSTYK, TAB3, NPTN, ARFGEF1, ZNF276, NOP56, ATP11B, EDEM1, STAT2, RRN3, GLG1, ZCCHC8, NEIL1, TMOD3, WDR26, ZNF384, PKD1, SMC5, NUMA1, NUP210, ZNF652, STAT5B, RFXAP, EIF4E2, ACAA1, SYNRG, CLCN7, PTBP1, DNAJC7, PAFAH2, MED19, ATP2B1, CASS4, CHTOP, CCDC141, IRF3, UBE2N, OTULIN, TAF3, LMAN1, GPR174, TOE1, EML2, GNL1, SNTB1, DCUN1D5, TOM1, ZBTB17, CHD9, GOSR2, BRAP, SLC35B1, KCTD20, RIOK2, POLI, DCAF15, RBL2, WDR43, LTBP4, QRICH1, MAML1, ZFYVE16, TOX, CCNL2, PXYLP1, CD96, C1QTNF6, WDR44, ADGRG5, CEP126, TMEM259, USP8, NCAPH2, HAUS3, PABPN1, SART3, ATAD2B, CEP290

Column: DataSheet2.xlsx-Module_15-gene_short_name
Genes (103): PEAK1, SLC7A5, CES2, SNIP1, TAB2, NCSTN, POLR3E, TBC1D23, SMG6, SYS1, KANSL2, DDX51, LRIG2, KCTD7, ARMC6, ARPP19, SH2B3, RAB18, SMURF1, EXOSC2, TUBGCP5, IL4R, CLTC, PCYT1A, SLK, ERVK3-1, ZMIZ2, BCCIP, THOC1, PTPN1, VPS54, ICE1, PURB, ZBED5, KDM6A, MTURN, KAT7, INPP4B, ECE1, GATAD2B, OSBP, KBTBD2, VPS8, CORO7, NOL12, TBC1D5, STAT5A, PIP5K1A, SCARB2, ZBED4, PIAS1, TNPO1, ZNF37A, PLEKHM1, ABCC1, TRAT1, CNTROB, MAPK8IP3, RAD23B, IKBKB, PPP3CB, ETV6, ACOT9, SLC9A8, MX2, ELMO1, PLK3, UBXN6, N4BP1, BROX, ACTR6, STX5, ABCA5, AEBP1, USP9X, CRTC2, LRRC8C, ZNF587B, KPNA5, BIVM, MSH2, FBXO42, HEATR1, GARRE1, TMUB2, GLUD1, HDLBP, ADNP2, ERAL1, VPS53, RSF1, ZNF569, ZNFX1, ERICH1, BLTP1, WDR48, FNDC3A, UFM1, PTCD3, CTC1, FBH1, PARP12, KIF2A

Column: DataSheet2.xlsx-Module_16-gene_short_name
Genes (99): RASSF2, TUBGCP6, SLC67A1, RPRD1A, PRPF3, RABEP1, RANGRF, HCRT, FBXW2, STXBP1, IRAK1, HMG20A, THOC2, CXCL16, ZNF182, SBNO2, NMB, PTEN, RAB5B, LEO1, NOL8, RAB5A, ARHGAP12, SWAP70, MED12L, VEZF1, ILKAP, ENTPD6, MYO15B, TADA2A, BTN3A3, TARBP1, COPS2, VPS13C, SERPINA1, PSME3IP1, CCS, VPS45, NHLRC3, USP30, MCU, WDR45B, PPP6R1, PPIL2, NMT2, MS4A1, COLQ, GLYCTK, CPSF7, SIRPG, SZT2, DNAJC11, TULP4, TBCD, HAPLN3, ZBTB44, TCTA, CEBPD, MCM3AP, ABT1, CLK4, RXRB, ZNHIT6, RBPJ, NLRC3, PDPR, CLCN6, TBC1D2B, NHSL2, FAM193B, CCDC92, ALKBH5, RREB1, ABHD2, MED12, CDK9, ANKRD40, CENPT, BLOC1S2, RABL6, PELP1, KDM5D, TRMT2A, PARP9, PPCS, ARRB1, KANSL3, LEPROT, ARSA, XAB2, ZNF431, MPRIP, RPF1, SGSH, MTMR6, DDX1, MYCBP, IER5L, SGSM3

Column: DataSheet2.xlsx-Module_17-gene_short_name
Genes (99): GIT2, ULK3, MYSM1, CABP4, PGPEP1, COPB2, SMARCE1, APTX, RTEL1, COPB1, MAPK6, DNAH1, PWWP2A, ZFP91, DNTTIP2, HINFP, CEP120, FBXO9, WBP4, ANAPC7, TRIM8, EIF2B4, CHD8, VPS26A, PAFAH1B1, KLHL2, SLC35E2B, PRKAG1, MPHOSPH8, SIKE1, AK1, FANCA, ATP9A, PDP2, FAM114A2, SLC35E3, TBC1D1, ZNF707, STK40, EML3, HCFC1, GGNBP2, CTBP2, ARHGEF2, ASB3, PCF11, INTS11, NXF1, FLYWCH1, MAN2B2, CNOT4, SGPL1, RNF4, RAB1B, TRPV2, VPS9D1, MAPRE1, ANKRD54, PPP1R12C, POLG2, UGGT1, TUBA1C, SLC35F5, HDAC4, LARP7, BABAM1, GMPPA, DENND4A, IVD, EDC4, PRKD3, VPS36, PMPCA, SBF1, STK33, DHX38, ZDHHC20, CCDC159, HMG20B, ARHGEF28, DAZAP1, RAD54L2, ARAP1, CPEB4, TRIM52, ARFGAP1, JAK2, SLC12A9, STIMATE, TSPAN32, RAB11B, ARHGEF12, MARCHF8, VNN2, SMARCC2, MAN1A2, SPRTN, ZFR, CEBPG

Column: DataSheet2.xlsx-Module_18-gene_short_name
Genes (97): ZNF414, QKI, KIF13B, PFKP, PIF1, NEDD9, CARHSP1, SIDT2, HTATSF1, MXRA7, LTV1, SUDS3, BRD10, TOP1, RAD50, LARP1, ABHD5, MAP4K5, RFTN1, MAP2K3, WIZ, AHCTF1, PLEKHF1, CXXC1, EDRF1, IFFO1, DDX60, IPO9, CD320, RBBP5, CHD7, IFFO2, MED9, NSL1, BLTP2, BOK, POR, TRIM25, DAXX, LPCAT4, UBA3, UTP18, BRD4, RBM10, CERS4, TMEM222, CDKAL1, PLEKHG3, EIF2AK3, SCYL1, SYT12, DOP1B, PDE4A, CD151, CD2BP2, BAZ1B, SFMBT2, CACUL1, PHACTR4, YPEL1, THEMIS2, TDG, DGCR8, ARK2C, HGS, EMC7, RAB8A, S100PBP, CHN2, PCNT, COPS5, SGSM1, UBE2E3, DNAJC21, TFG, NPRL2, CCDC82, COG4, LARP4B, LFNG, ABL2, SOAT1, NR1H2, PRPF31, GAS7, DCLRE1C, NGDN, HMGXB4, ABHD15, CCDC88B, RBM4B, PCYT2, SNRNP27, ANKIB1, KLF12, GRAMD1B, NUP85

Column: DataSheet2.xlsx-Module_19-gene_short_name
Genes (89): CEPT1, RCC1L, MYO9B, TNFSF8, ITGAV, TNRC18, KRCC1, PBX4, ZBTB18, GMCL1, URI1, POLDIP3, WASHC2C, CCDC61, HECTD4, MAU2, PDK1, RABGAP1, APOL3, VPS52, AP5Z1, TOM1L2, ARHGAP1, REXO1, SREBF1, MOGS, AP2A1, DHX15, L3MBTL3, DNMT3A, DYRK1B, HSF1, ATP6V0D1, PRKD2, DROSHA, CAPS, RPAP2, ENGASE, TSC1, EFR3A, PDCL, TRIM56, ZNF257, ADSS2, UPF3B, UNC13D, ZMYM6, SEC24C, PITPNM1, ARHGAP4, FBXO22, NKAP, HIPK2, IPCEF1, SENP6, MINDY3, GALNT6, CLPP, ST3GAL1, ACBD3, SLC2A1, WASHC2A, WDR7, EXOSC10, TAF1D, TYK2, CDK10, ARAF, RBM19, ZRANB1, TTC13, R3HDM2, SGSM2, TBC1D22A, SEC16A, ZNF407, RAB19, RTN4, SREBF2, CDK5RAP2, PPIP5K2, ZC3H4, DEPDC5, GPATCH11, ZNF512B, SESN1, FAF2, HDHD5, KDM4A

Column: DataSheet2.xlsx-Module_20-gene_short_name
Genes (77): LMO7, SLC16A10, PROSER1, SH2D3A, ZNF277, CDK7, KPNA6, UBAP2, RPAP3, TMEM135, MAST4, PPP1R13B, RFFL, RETREG1, COLGALT1, SIMC1, CC2D1B, UBE4A, KAT8, DOCK9, AKAP1, P2RY11, CARD8, DDX56, LRRC8A, SUMF2, CEP41, ZNF66, HOOK1, TAX1BP1, UVSSA, GFM1, FBXO32, PSEN1, HOOK2, INTS3, POMGNT1, ATP1B1, PDHB, SLC25A26, MAS1, MEST, HDGFL3, AP3B1, SYNE3, AEBP2, SLX4, CRTC3, PLAG1, LTN1, VPS41, RTCA, NSUN4, SUZ12, PEX1, TMEM272, DDB1, MYEF2, EI24, ZNF397, NSD3, GGA1, ERCC6L2, AP3S2, TTC39B, FBXO33, AIDA, PDHA1, ZHX2, NECAP2, TAF15, CEP68, ATP1A1, SPTLC1, BCL2, MTA3, SYCP3

Column: DataSheet2.xlsx-Module_21-gene_short_name
Genes (72): CWC25, NDE1, PUM2, TSLIG3B, SEH1L, CKAP5, ABCB8, PHF11, DENND11, ZNF680, GTF3C3, SENP5, SULT1A1, COG2, OPA1, FLOT2, POM121, AMPD2, BAG2, PSMD3, MAFK, BLZF1, POU2F1, TIMM17A, METTL4, EP400, NELFA, SEPTIN2, ZNF706, VTI1A, CLK3, QRSL1, PCED1A, WDR27, TTC21B, HDAC7, HGH1, P2RX5, CYB5R3, RIOK1, STXBP4, CDC16, RASA3, TMX3, USP10, ZMAT1, F11R, ERGIC2, ANGEL2, IMPDH1, ATG13, SACS, SMAD4, ATL2, PRKAR1A, RIPK1, TRIM14, ETFDH, PURA, PLEKHA1, QSOX1, MRTFB, EXOC7, DENND6A, OTULINL, TIFA, NCLN, C2CD5, RAB3GAP2, CPT1B, RUFY3, CFAP70

Column: DataSheet2.xlsx-Module_22-gene_short_name
Genes (72): TM7SF3, PTS, GRK5, DMXL1, GPALPP1, PYGB, CUL4B, PLAA, PCNX4, HAUS6, MANBA, USP46, UNC45A, ZDHHC24, FUT8, ST8SIA4, CUL1, ABCD4, ASPH, TMEM65, FBXL20, DHX35, RHOT1, CAPN10, MAN2C1, DNASE1, R3HDM4, MTMR9, CHPF, AGFG1, SP4, ARID3B, HSPA6, TMEM106A, MDM2, PDE7B, ARHGAP18, MARK2, TANC2, ATG12, SNAP23, APAF1, PRH1, LPCAT3, SESN2, CBFB, NDRG1, NFKBIE, MED25, TRIM62, DCAF8, CIITA, MCRS1, IQSEC1, MROH1, FAM168B, GLT8D1, PTTG1IP, ARHGAP21, POLR3K, B4GALT7, ZNF136, BOLA2, DYNC1LI1, ZBP1, TKTL1, CDK19, RNF6, RERE, TENT4B, ABHD16A, ADIPOR1

Column: DataSheet2.xlsx-Module_23-gene_short_name
Genes (71): MADD, HEXIM1, ZNF862, DSE, EBLN2, TMEM175, CERS5, ATP6V1D, INPP5B, DCP1A, MTMR4, ASAH1, FRY, RHOQ, REC8, CSRP1, RAD51B, PIGN, GP1BB, TRAF6, DAPK2, YME1L1, PFKL, H4C5, ASPSCR1, ITGAM, PTPN12, SLC25A32, SNRNP35, USF1, EGR1, ATP10D, RABGEF1, TACC3, PTPN9, RASSF5, SF3B4, NBPF26, PNPLA6, CSNK1G3, DCAF16, MTMR3, ATAD3B, NUMB, BCL6, TP53INP2, ATP6V1E1, DNHD1, ZNF445, PPBP, ZNF529, PPP2R2A, PDZD8, AKAP11, INSIG2, GBF1, USP48, CAMK2G, PTRH1, SDHC, TOB2, BICRA, CXCL8, ODF2, PICALM, ZDHHC18, AKAP17A, TMEM91, CHFR, MEPCE, TMEM120A

Column: DataSheet2.xlsx-Module_24-gene_short_name
Genes (72): MFSD6, LIG3, HGSNAT, CBL, DLL1, ZNF141, BRIX1, ASNSD1, SAPCD1, MARCHF9, ZBTB2, OXR1, ZNF880, MFSD12, SHFL, PTK2, PDK3, TMEM154, POLM, RAB4B, XKR8, GRIPAP1, APBA2, GUF1, SAT2, SEC22C, TRRAP, HMGCS1, SIPA1L1, NADK, CLASRP, ACSL5, CSKMT, ICA1L, TRIM4, ANKDD1A, STMN3, ZNF669, MICAL3, CCDC66, LOC102724594, NCOA3, ATF5, TM2D3, TMED5, D2HGDH, CLN5, HPCAL4, GNPAT, XPC, ALG11, GATAD1, DLST, SH3PXD2A, CATSPER2, RALGDS, SDCCAG8, RRP7A, NOL11, TBC1D20, SMIM14, RGSL1, ZC3H8, SERPINB6, RASGRF2, EIF2AK4, TRIM39, GOLT1B, DPY19L1, ZCCHC9, AFF4, ZNF770

Column: DataSheet2.xlsx-Module_25-gene_short_name
Genes (47): MRRF, NUP214, RALGPS1, ZDHHC3, CNPPD1, INTS10, MCPH1, NCOA7, ALG9, CEP164, ZFP14, OGDH, PPP1R35, PPP2R5E, ZC3H18, MICU3, ACADVL, TBC1D4, NCOA6, THAP7, WRAP73, DIAPH2, PDE12, LRRFIP2, APP, RAF1, ZNF609, NPAT, ZNF740, CSGALNACT1, ANAPC4, LIAS, MYO5A, RANGAP1, SPTLC2, CERT1, CACNA1I, UPF3A, TPCN1, CDC27, CLPB, ARHGAP35, TWF1, USP37, NCOR2, METTL3, TUBGCP3
